Source: Rummagene, which extracts columns of genes from supplementary tables. Genes are given as human symbols even where the study used another organism, and not in the table's order.

Genes (6): SAA1 DLK1 MST1 TP53I3 BPI ITIH1
Column: v1.xml-TABLE_1-Gene

Paper: PMC13731304
